Paper: PMC6406290
Gene lists read by software from the paper's tables and supplementary files (Rummagene). Names were converted to human gene symbols, whatever the organism studied; row order is not kept.

Column: jcm-08-00191.nxml--Gene_ID; jcm-08-00191.nxml--Associated_Gene_Name
Caption: under IS treatment with fold change greater than 2 and FPKM greater than 5 (**Table 1**)  Dual-specificity phosphatase (DUSP) mRNA expression measured by NGS analysis. Under the condition of fragments per kilobase of transcript per million (FPKM) >5 and fold change >2. IS increased the expression of DUSP1, DUSP5, DUSP5, and DUSP16 in astrocytesDUSP13DUSP16DUSP1DUSP9DUSP26DUSP5DUSP10DUSP15DUSP2DUSP19DUSP18DUSP8DUSP21
Genes (12): DUSP19, DUSP1, DUSP26, DUSP15, DUSP18, DUSP9, DUSP2, DUSP21, DUSP8, DUSP5, DUSP16, DUSP10
